Paper: PMC3338864
Gene lists read by software from the paper's tables and supplementary files (Rummagene). Names were converted to human gene symbols, whatever the organism studied; row order is not kept.

Column: nihms364577.nxml--Closest_Gene_Candidate
Caption: five included novel BMD loci. None of the markers displayed large estimates of heterogeneity (**Table 2**)  Association of identified BMD loci with risk for any type of low-trauma fractureOMIMOR (95% CI)SPTBN1MEPE/SPP1SLC25A13MBL2/DKK1LRP5C18orf19ZBTB40WNT4CTNNB1STARD3NLWNT16FUBP3DCDC5RPS6KA5SOSTC17orf53
Genes (14): DCDC1 RPS6KA5 ZBTB40 SOST STARD3NL HROB WNT4 FUBP3 MIMS1 SPTBN1 WNT16 SLC25A13 LRP5 CTNNB1
